Source: Rummagene, which extracts columns of genes from supplementary tables. Genes are given as human symbols even where the study used another organism, and not in the table's order.

Genes (350): ACKR1 ACP3 ACTA2 ACTC1 ADD1 ADH1B AFP AGR2 AGR3 AHSP AIF1 ALAS2 ALDH1A1 ALDOB ALDOC AMH ANXA1 APBB1IP APLNR APOA1 APOC1 APOC3 APOD AQP1 AQP2 AQP3 AQP4 ARHGDIB ARR3 ASCL1 ATP4B ATP6V1G3 BEST4 BEX2 BGN BLVRB BNC1 BPI BTNL9 C1QA C1QB C1QC C1QTNF3 CA4 CA7 CALB1 CAMK2A CAMK2B CAV1 CCDC80 CCL19 CCL2 CCL20 CCL21 CCL5 CCNB1 CD14 CD163 CD177 CD24 CD34 CD36 CD38 CD3D CD5L CD69 CD74 CD79A CD8A CD93 CD96 CD99 CDH5 CDK1 CFH CHAC1 CHGA CHGB CHIA CLC CLDN5 CLPS CLU CNN1 CNRIP1 COL15A1 COL1A1 COL1A2 COL3A1 CPA4 CPAMD8 CPB1 CPE CRYAB CST7 CSTA CTSB CTXN3 CX3CR1 CXCL1 CXCL14 CXCL3 CXXC1 CYBRD1 CYP17A1 DAPL1 DCN DCT DEFA4 DEFA5 DEFB1 DLK1 DMBT1 DNASE1L3 EFNA1 EGFLAM EGR1 ELANE EMCN EPCAM ESAM FABP1 FABP4 FBLN1 FBN1 FCER1A FCER1G FCGR3B FCN1 FEZF2 FGF7 FLT1 FNDC1 FOS FOXI1 FOXQ1 GABRG1 GAD1 GAL GAP43 GAS2 GATA2 GATD3 GATM GC GFAP GFRA3 GJA5 GLUL GNAT2 GNG11 GNG7 GP9 GPX2 GRM4 GRM5 GSN GUCA2A GYPB H4C3 HAPLN1 HBA1 HBB HBE1 HBG1 HBG2 HLA-DPA1 HLA-DQA1 HLA-DQB1 HLA-DRA HLA-DRB1 HMGB2 HSPE1 HTR2C IBSP ICAM1 ID1 IFI27 IGF2 IGFBP7 IL1B IL32 INS INSL3 IRF8 JCHAIN KLK1 KLRB1 KNG1 KRT13 KRT15 KRT17 KRT18 KRT19 KRT8 LAMP5 LGALS1 LGR6 LILRA4 LIPF LMO4 LTB LTF LUM LYVE1 LYZ MAFB MBP MFAP5 MGP MLANA MMP9 MND1 MOBP MPO MS4A1 MS4A3 MT-CO3 MUC2 MUC6 MYH7 MYL2 MYL4 MYL7 MYL9 MZB1 NCOR2 NEFL NEUROD1 NEUROD2 NEUROD6 NKG7 NPM1 NPY NRXN1 NUPR1 OGN OIT3 OLIG1 OLIG2 ONECUT1 OPN1LW ORM1 ORM2 OTX2 PAGE2B PAX6 PCLAF PCNA PDE6A PDGFRA PDGFRB PLAU PLP1 PLVAP PMEL POSTN POU5F1 PRDX2 PRKCG PRSS2 PTK2B PTN PTPRC PTTG1 PVALB RAMP2 RARRES2 REG1A REG3A RGS1 RGS5 RHEX RHO RIMBP2 RLBP1 RNASE1 RNF186 RPE65 RPS18 RPS27 S100A1 S100A12 S100A2 S100A8 S100B S100P SCG5 SCGB3A2 SELE SELENBP1 SERPINE1 SFRP4 SFTPC SLC12A1 SLC12A3 SLC17A6 SLC17A7 SLC1A2 SLC25A37 SLC26A3 SLC26A4 SLC2A3 SLC4A4 SLN SLPI SLURP1 SNCG SOX4 SPARC SPARCL1 SPINK1 SPINK2 SPP1 STMN1 STMN2 TAGLN TCL1A TFF1 TFF2 TFF3 TG THEMIS TM4SF1 TM4SF4 TMSB15A TNNI3 TOP2A TPM2 TPSAB1 TPSB2 TPT1 TRPC4 TSPAN8 TTR TWIST2 TXN TYROBP TYRP1 UBE2C UMOD UPK2 VCAN VIM VIP VPREB1 VSIG4 VSX2 VWF XCL1
Column: mmc4.xlsx-Sheet1-Unnamed_4
Caption: information, we named them as “Unclassified”. This label produced from uHAF is called “uHAF_name”. **Table S3**  Table S3. uHAF annotation produces uHAF_name, related to Figure 1

Genes (20): ACTA2 C1QA C1QB C1QC CD19 CD79A CD79B COL1A1 COL1A2 FSCN1 INMT ITGAM ITGAX LUM MS4A1 PLXNC1 S100A8 S100A9 SERPING1 SIGLEC8
Column: mmc5.xlsx-Negative_Selection_Markers-Negative_Selection_Markers
Caption: of negative markers such as COL1A1 and CD79A (the complete list is provided in **Table S4**)  Table S4. Details of case study 1: Negative markers for T cells, related to Figure 2

Paper: PMC9114628
